Gene lists read by software from the paper's tables and supplementary files (Rummagene). Names were converted to human gene symbols, whatever the organism studied; row order is not kept.

Genes (17): TWIST1, CAMK2N2, CDH13, CACNA1A, MMP1, S100A9, S100A4, VIM, MMP14, MMP15, CDH12, S100A10, S100A2, S100A3, CDH26, CXCL1, CXCL16
Column: CTM2-14-e70058.nxml-TABLE_1-Gene_ID

Paper: PMC11483529
